Gene lists read by software from the paper's tables and supplementary files (Rummagene). Names were converted to human gene symbols, whatever the organism studied; row order is not kept.

Genes (10): PTPN11 SUZ12 JAK1 SETD2 GATA1 RAD21 SRSF2 CTCF NRAS EPOR
Column: MCS005975Lal.nxml--Gene

Paper: PMC8040732
